Paper: PMC10568564
Gene lists read by software from the paper's tables and supplementary files (Rummagene). Names were converted to human gene symbols, whatever the organism studied; row order is not kept.

Column: main.nxml--Protein
Caption: proteomic analysis identified 76 proteins that were differentially expressed between the subgroups at baseline (**Table 3**)  Proteins that Were Increased at Baseline in Patients Who Achieved (Group 1) or Did Not Achieve (Group 2) F-VASI50 at Week 24Proteins upregulated in patients who achieved F-VASI50 at week 24 (group 1)IL-5CHRDL2FCN2IL-20NID1IL-13ARTNACP6TNXBITGB1BP1Proteins upregulated in patients who did not achieve F-VASI50 at week 24 (group 2)HCLS1AZU1PTNTANKCXCL9SRP14NMNAT1CAPGPIK3AP1TOP2BNBNEGLN1TRAF2CXCL10PTX3NEMONPM1DAPP1NADKBACH1RENDDX58IL-10CLEC4DVSIG2MBPRTN3AARSD1ADMPXNILKAPMSMBLOX-1APBB1IPIL-16LAMP3IL-32MAD1L1IL-17RATREM1CRIP2LEPRNCR1TRIM21LAIR1AGRPDFFACLEC6AFCARABHD14BFAM3BIFI30CD302TFPHOSPHO1CD160FLI1S100A11TGFR-2PSME1TRAIL-R2TNF-R1BNPFKBP4
Genes (70): LAIR1, TRIM21, DFFA, NPPB, CD160, APBB1IP, RIGI, TREM1, ABHD14B, IL17RA, PHOSPHO1, CRIP2, FKBP4, FLI1, IL10, NMNAT1, PTX3, ITGB1BP1, PIK3AP1, PSME1, ARTN, AGRP, DAPP1, TANK, CD302, TRAF2, MAD1L1, IL13, TOP2B, S100A11, CHRDL2, ADM, MSMB, IKBKG, SRP14, TNXB, PRTN3, NCR1, BACH1, FAM3B, VSIG2, MB, TNFRSF1A, AZU1, CAPG, TGFBR2, TNFRSF10B, FCAR, AARSD1, NID1, IL5, FCN2, ACP6, TF, CLEC4D, HCLS1, CXCL10, LAMP3, ILKAP, NADK, IFI30, PXN, EGLN1, CLEC6A, PTN, NBN, REN, CXCL9, LEPR, NPM1
